Paper: PMC10793426
Gene lists read by software from the paper's tables and supplementary files (Rummagene). Names were converted to human gene symbols, whatever the organism studied; row order is not kept.

Column: nihpp-2023.12.28.573506v2.nxml-Table_2-TF
Genes (28): NFATC1, CREM, MITF, BHLHE40, HIF1A, CBFB, TGIF1, JUNB, HOXB2, NR4A1, FOSL1, EGR2, ENO1, IKZF1, STAT1, HLX, ELF4, RUNX1, RFX5, HIVEP1, FLI1, FOSL2, BACH1, FOS, ETV7, IRF7, PLAGL1, ELF1

Column: NIHPP2023.12.28.573506v2-supplement-1.pdf-0-Gene_top_15
Genes (14): ALOX15B, PRKDC, GPR4, SLC25A26, BIRC7, STKLD1, CNFN, NUDT21, ATP8A1, E2F1, ARHGAP28, PROS1, MMD, TMEM128

Column: NIHPP2023.12.28.573506v2-supplement-1.pdf-0-Gene_rank_16-30
Genes (15): ACYP2, CPAMD8, NFATC3, SOAT2, SAMD4A, FAM47E, RAB15, TRDN, PRKG1, E2F5, EGFL7, ANKRD11, MUSTN1, TRHDE, TMEM154

Column: NIHPP2023.12.28.573506v2-supplement-1.pdf-6-TF
Genes (24): FLI1, FOS, HIF1A, BHLHE40, TGIF1, ELF4, NR4A1, CBFB, ETV7, RFX5, STAT1, FOSL1, CREM, EGR2, RUNX1, HLX, BACH1, ELF1, HOXB2, HIVEP1, JUNB, FOSL2, PLAGL1, ENO1
